Gene lists read by software from the paper's tables and supplementary files (Rummagene). Names were converted to human gene symbols, whatever the organism studied; row order is not kept.

Genes (9): BMP7, CLU, ENPP1, ENPP3, F2RL2, IQGAP2, ITGA11, ITGB1, SPP1
Column: ijms-26-01569.nxml-Table_2-Gene

Paper: PMC11855449
